Paper: PMC10109133
Gene lists read by software from the paper's tables and supplementary files (Rummagene). Names were converted to human gene symbols, whatever the organism studied; row order is not kept.

Column: hc9-7-e0134-s007.docx-3-Primary_antibody_list
Caption: SUPPLEMENTARY MATERIAL
Genes (8): KRT19 TJP1 GAPDH PROX1 HLF FOXA1 ASGR1 ALB
